Paper: PMC7728824
Source: Rummagene, which extracts columns of genes from supplementary tables. Genes are given as human symbols even where the study used another organism, and not in the table's order.

Column: main.nxml--Gene
Caption: in PPARA was significantly higher in the schizophrenia sample than in the ToMMo samples (**Table 2**)  Number of harmful alleles per gene in schizophrenia and ToMMo 3.5KJPNRXRARXRBRXRGPPARAPPARDPPARG
Genes (6): PPARA, PPARD, PPARG, RXRA, RXRB, RXRG
